Source: Rummagene, which extracts columns of genes from supplementary tables. Genes are given as human symbols even where the study used another organism, and not in the table's order.

Genes (9): KRT1, KRT10, KRT14, KRT15, KRT3, KRT4, KRT5, KRT7, KRT9
Column: mfae015.nxml-Table_2-Apparent_KF

Paper: PMC11004924
